Gene lists read by software from the paper's tables and supplementary files (Rummagene). Names were converted to human gene symbols, whatever the organism studied; row order is not kept.

Genes (1220): NIPSNAP3A PRRC2C WIPF1 LCA5 SAMD14 GNE TMEM200C FSIP2 PPWD1 CD8A ANKRD42 ROR2 AGPAT3 DNAI4 DMXL2 CEP152 ZNF891 XCR1 SBSPON SLF1 POLR1A CCIN ZFP3 PNP ASB1 HOXD13 HERPUD2 TTC7A EDNRB CDC23 CYB561 AIRE WNT8B UQCC5 TLK2 ABCC9 GRXCR2 MCIDAS GALNT5 KIF22 PIK3R6 GLRA3 NDC1 GPX2 ARSB PWP2 GALNT16 KRT222 MYOZ2 FIGNL1 FBXL2 RPS26 CAMTA2 FMO4 DFFA PTPN13 LMX1B BTNL9 GPR158 SDS VAPB ENTPD4 SNAI2 KRTAP1-1 CIART TCHP CCRL2 PRPF39 ZDHHC20 KLHL14 SNTG1 DNM1L LCORL PRRT3 FAM228B RAPGEF4 CA14 OR2L13 TLR10 SMAD1 PPDPFL CCDC142 TIPARP GP1BA ZNF248 TCHH TRPA1 SLC38A9 RAB3D KIF2A DIP2B ATMIN IMPA1 KRT15 SLC10A4 STRN CDS2 DMRTB1 BSG SCD FRK OR4C15 PBRM1 PDGFD GMPS MAP3K21 HEATR1 TMCO6 LRRC18 UCN3 TMOD3 RYR2 RPS20 SLC6A15 STAMBPL1 CAPN13 CCNB1IP1 SLC38A7 ODAD1 ERH NAT1 MLANA TSPAN10 PDXK VGLL2 MAPK6 EXOC6 GLIPR2 PCDHB1 KRTAP3-3 TEP1 ERC2 RNF167 FBXO38 SFTPA1 IRS1 RPS13 SEPTIN1 TM9SF4 GPATCH11 SERPINA6 FBXO33 SCGB2A2 BRINP1 LCMT2 LUM BAG1 RBBP9 SLC35A3 AZU1 OR4A15 NCAN EMC2 LYZL1 PFN4 TRAPPC10 KRT19 DNAJC7 ENO3 SCLT1 NOTUM PCED1B DCN KRCC1 UBXN4 PTPRC PIWIL4 UBE2J2 WFDC8 DTL XRCC5 WASF1 HCRT SRSF10 GCSH MRFAP1L1 ZNF2 KIF3B UBA5 SERPINA10 MIA2 NKX2-2 OR51E2 IFI35 CBX1 PLEKHD1 MAZ SPAG6 AMBN WFDC10A NEUROD6 EPHA6 FAM221B IL17RC UBE2J1 PPP1R3C ANAPC11 LRSAM1 ATP5MF GSAP ZNF648 LRRC8D SLC10A5 GALNT4 TNS2 KRT20 QDPR HIPK3 SCP2D1 REPS1 GDA CDC14A CHRM3 LIPN LDLR PPP4C SUMO3 MRPS28 SAMD13 RPL27 TET2 DBT FAM185A CEP72 GATD3 CCR2 PPP1R11 LCLAT1 MCM2 ITGA1 SLC39A9 MAX MAIP1 TTC5 LBHD2 ACTN2 APCDD1L FOXRED2 PRTN3 RPL12 ZNF232 CENPK EID3 ADGRF3 RPL30 ASRGL1 GRM3 WFDC11 PALS1 METTL4 CLDN20 ZNF831 RPF2 KCNA2 CCR9 PRPF18 LRRC66 MAL2 P4HB ARHGEF33 COPS2 SPATA31F3 LIMA1 LMBRD2 SLC5A4 RUNX2 MYOC CLTA SGPP1 MYO5A FMNL2 ALDOA ACTG1 SLC35D1 HAP1 MEMO1 CNP DNASE2B SIRT7 EIF2AK4 MPC1 MSH4 NFE2L1 HOXD10 ACYP1 UBE2V1 SNRPD2 NAALADL2 CRBN SAA4 HADHB OR4N5 TGM5 TAS1R3 TRIM58 UBA2 CRIM1 RNF223 TP53I3 NR4A2 MGME1 KRR1 ADGRG3 CFD OR2W1 FH GLDN SOWAHB KRT24 SPAG8 LRRFIP1 MAP3K19 SCG2 UTP3 MTERF2 SMARCA2 HOXD11 OR2M5 GSK3B GJB7 CXCR6 AEBP1 QPCTL POP4 ZNF292 FAM20B CHST8 CENPP SELENOI MED7 RAVER2 S100A7 RSPO4 CEP126 TMEM68 PBX3 ATP6V0E1 ATOX1 KRT13 PYGO1 EDEM3 RPS10 LEO1 FAM13C INCA1 CHD9 MAST2 TYW5 KRT39 RECK YARS2 SULT2A1 ATP2C1 DNA2 ARPC3 SLC4A8 MAPDA PCYT2 LNPK HAPLN4 COQ6 UAP1 RNFT1 PISD CHRAC1 SLC25A2 SNRPA1 GTF3C6 CORT PCDHGA8 OR4L1 FAM53A SFTPD ANKFY1 SLC7A9 YIPF1 FASTKD3 SOX7 POLRMT PRR29 IMMT ARAP3 CRH AHSA1 EEF1AKMT2 WDR54 RUNDC1 SPCS1 CCDC146 SEC23B MFSD2B CNDP2 CCR5 HAUS8 GHDC STAT5B ZNF800 MRAP2 PCDH9 KIF26B HEY2 SLC45A4 OR4K2 ARHGDIA DSTYK XRCC6 HCN1 ERBB3 FOXN2 RTBDN STON1 ARHGEF38 APLF GZMM APH1A PGRMC2 DSEL MRC2 TMCC3 CORO1A CTSV GDPD3 LRRC9 GAS1 NKAIN1 RPL36AL EBF3 SEPTIN11 POLR3F FOXI2 RIN2 TARS2 SLC33A1 PNPLA3 EVX2 ZNF567 FBXL13 CPSF4 FTO SPTAN1 SLC25A11 ALOXE3 SDHD DDX52 MISP HTR2A BOLA2B SECISBP2L TRIO FBXO15 WFDC13 TMEM213 RBL2 RELL2 WTIP ANXA3 CCDC177 CAPN5 UBE2U FAM162B MAPK3 FAM227B MT2A GPRC5B SH3GL1 CEBPB RPE RPRD2 IGFBP6 HOXD4 TBX6 CDH2 TAF7 TMEM63C B4GALT1 GNB5 LRRC17 LOXL3 MAFB ABCC12 SYT4 ITGB7 CPLX1 SLC71A1 PEDS1 TMOD2 TBC1D2 NAGLU SASH1 PSMD13 RARG DEK AGTRAP TTC27 SPAG7 MLLT6 CCDC191 PRPF40A PLEKHA1 ACLY ZSWIM5 NUCKS1 SPC24 MCRIP1 DEFB125 PREX1 EIF2B2 NFXL1 PLIN2 GLT8D1 PTPN12 RAB3GAP1 OR4A16 GCK ACOT12 LYSMD2 SPARC ENTPD5 BMF GAST CXCL14 SPN FKBP1B GPHN TMEM230 ARL6IP6 RAB13 TGM7 CENPS NEGR1 SMCO4 HOXD8 IER2 AUP1 SNAPC1 SLC35A1 ACTR3 MLH3 OVOL2 OR6T1 CCR1 SOX6 KRT25 CHIA SRSF5 GSG1L USP44 NENF B3GALT6 CPO CCR7 TRNT1 RARS2 ZC3H10 ZC3H14 TRA PCGF1 ZCCHC9 WBP1 CSTF3 LRATD1 GCGR F2R C1QTNF12 EGR4 PAPOLG KIZ PLAC9 KRT40 IPO7 UBE2QL1 MLH1 MCM10 COPS9 PKDCC CALCRL FUT8 PIP4P1 PPP2R5A MAEL OR2B11 NDC80 UBE2F MRE11 CENPA ADAM20 HAS2 RRP1 FRYL SCIMP HNRNPF SNIP1 PDCL3 FSTL4 CIB4 DCXR TET3 TEX48 RIBC2 GDI2 SPINK5 OR2S2 MGAT2 CREBRF ATF1 KCNJ3 UFM1 ZNF33B MARS2 PAGR1 ANK2 GNPTAB IL5RA RAB29 SMARCE1 LIPF HNRNPM GADL1 SLC10A1 KRTAP11-1 MYL7 TPGS1 PFN1 OR4C6 DNALI1 MTF1 SLC35F3 COL27A1 CLN5 RHPN2 CACNA1E FGL2 CACNA2D3 RSPH4A ULK2 ZC3H6 GTF3C3 TIMM21 ADCY2 USP12 MATR3 PRPF3 CENPV PET117 KRT36 TMF1 LINGO4 PDE6G MOGS SLC61A1 FEM1B RFTN2 TAF1B COX7A2 CHI3L2 ARHGAP24 MAFG MYBPC1 DDX1 SIRT3 RORC MYO6 ZSWIM4 BCL2L10 ZC3H12A CCDC90B LRRFIP2 TXN2 NUDT16 CAMK2B MFSD1 SPATA18 CDC34 SUOX OR2J2 ITSN2 DNAAF4 RSBN1L CYP2B6 ARPP19 STK17B TPRA1 PCF11 RNASEH2A SF3B6 FBXL3 NUDT19 SNAPC5 HEMK2 SLC35G2 OR13C8 RAB5B TMEM254 RAMP1 SNRPB2 SRP14 PIK3CD DENND3 SAAL1 RTKN RGS9BP TRIM35 PLRG1 OR11L1 PLCH1 SLIT2 QTRT2 PHKB RFX6 APEX1 HOXD12 YPEL3 CNGA3 GNAT1 ANKDD1B VEPH1 PYCR1 PRSS57 CAPN3 BNIP1 USP46 OSGEP BOLL CKMT2 TM6SF2 SLC35F6 TOP1 CHAF1A RELN CTU1 CENPW PDPR TLX2 PSMB4 MADCAM1 C2CD4D SMYD5 OR13J1 YIPF7 SMARCA4 RMND5A DCUN1D4 STK32B PRRT2 FAAP24 SLC7A6OS RNF180 SMPD3 FAM219A SGK3 MAP10 DHX40 SAP130 GNL3 DOK1 STXBP5L PACC1 DRAXIN BOC MAP3K9 HSPA4 DIO1 TRIM77 NLRP6 ADGRD2 DEPDC7 SDK2 ZNF594 GABRR1 SLAIN2 A1CF HTR3A STK32A SOAT2 HSD17B1 ARID5B MRPL53 TMPRSS7 PPP1R27 ATG10 OR5B3 RPF1 MFSD6 METTL22 GREB1L BBC3 RERG RAD51 GDAP1 MTRR RDH16 POLR1H PGD BAHCC1 IFT80 MYADML2 MATN2 PPARGC1B PM20D1 B3GALT5 CATSPERT CHURC1 PCNA CCNO ZNF354A IL33 KLHL11 SLC26A2 MED16 SMIM8 OR4K17 ATP6V0A1 ANGPTL5 OR51A7 MIS18BP1 RIC8A SLC25A37 WFDC9 BMS1 INPP5B SPIC OR4K13 AACS SLC26A5 SLC9A1 DQX1 OR8J1 CPTP SLC23A1 SUSD5 KIF1C PTGER4 PGAP4 LIN28A RRP1B NXPH2 NEK11 NPB PROM1 SPRYD3 OR2C3 PLPPR3 FBLN7 SPC25 ALOX15B LAMA4 LRR1 TSPAN16 IVL UGT3A2 WDCP ROS1 BRI3BP VAT1 SCG3 MYBL1 TF ISM2 EFCAB13 TMEM8B DRC7 MT1A DDI1 AKTIP ATP13A4 RPS27 HOXD9 SDR9C7 HADHA PHTF2 SPATA1 KCNH5 CAVIN1 CTNND2 IGSF5 PRRG4 PAMR1 CFAP126 UBB INO80B OR6F1 HTRA2 EIF3D PTBP1 RSPO1 KLHL29 MTF2 PLPP4 CRELD1 STK39 JPH1 MCF2L2 MARCKS ALX1 ZNF514 HELT CLK4 CBR3 SUMF1 MIER3 ZNF114 SREK1IP1 FBXO41 RSL1D1 COX16 KIAA1549L RAB11FIP2 TUSC3 WDR25 MED6 AKIRIN2 NT5DC1 TIPIN HCN2 KLHL33 PHF11 CENPC NT5E ORC3 TRMT13 ATOSA MCM3AP CAMK2D NDUFA2 HSPA12A FKBP3 GLRX3 RPL26L1 ABCF1 MLPH EID1 ICOSLG TMEM205 LRRN1 FBXL4 SIAH1 SVOPL CD5 B3GALT2 TRIM55 FTMT TOGARAM1 IL21R SLCO6A1 OXLD1 RGS6 SDHC CCDC39 FAM228A FBXO48 MXRA8 SLC47A1 CNTN4 MYCBP2 OR10V1 CCDC7 MTR FXYD4 MAU2 ANO4 OR7E24 RMDN3 TTC9 RUFY4 FAAP100 F3 MRPS21 ANKRD22 TMEM60 DVL1 DCBLD1 GNAQ TTC31 CLIC6 SMCHD1 SGCB ZBTB35 KDM3A RPGRIP1L PDE5A FAM120A GNG5 ATAD2B EXTL2 TACR3 DEPDC5 FRRS1 GCFC2 COPS5 NLN WNT7A PCDHGA2 TXNDC2 RAB10 CCR3 SYCP3 CACHD1 OR7C2 OR5K1 NDUFS4 POLD2 OTOF YKT6 ALOX12B MYO5C CCT7 ADH6 SLX1A TTC33 ABAT PDXDC1 FAAH TRAPPC9 ORC5 CERS3 AARSD1 PGAP1 USH2A DARS1 PIP4K2A HARS1 STC2 TEX9 KRTAP3-1 KCTD12 CBLN1 FSD1 TMEM59 FAM204A NUS1 SASS6 KLRC1 MYL11 CLDN25 UHRF2 CETN1 MVP POGZ ELANE TIMM8B DHX29 FSTL3 ALYREF SMIM2 ALOX5AP NTAN1 USP28 IK RAPGEF2 MT1E PCNX2 GSC BCL7C KDM1B HIF1A PTCD3 TFB1M POU3F2 YBEY NUDCD3 PPP1R21 SLC37A2 ESCO1 ANGPTL1 CCK JAK1 RNF39 ERMN XRN2 LBX2 ZNF529 RNF126 ADAMTS20 SEC31B FKBP1A KRT12 RPS24 PFKM FNBP1L PFKL NSUN4 LRRC58 PTPDC1 KCNK3 OR52N2 LANCL1 POP5 GRP HSPB3 REV3L ZNF260 SLC30A7 SEMA3F NPM1 FA2H SEC23A TOR3A EMC3 CDC50A CEP89 HLCS ZCCHC8 INTS7 USP50 PRMT7 STIMATE ITGB3BP KANSL1L SLC52A3 METAP2 IARS1 CCDC196 NEMF KPNA5 RAB15 ZFP90 TMEM158 ANAPC13 G6PC2 DNAJC5B LINS1 MEAF6 EOGT ABCD3 SPDEF IKZF4 HINT2 SHQ1 ABCC11 FSCN2 RAPGEF6 R3HDM4 DGKH KNCN CBY1 BMI1 ZAR1 GAREM2 DLG5 TIGIT TMEM17 GPR139 ZG16 FBXO46 B3GNT5 CRNN NR1I2 SETDB2 TASOR2 TAFA4 IMPG1 CHPT1 GPR156 ZNF382 PDE11A PALM KCNH7 PCDHGC3 UBXN6 BTBD8 TM9SF3 CHN1 BICC1 TAF5L FUT4 ZNF461 PRLHR GPRC6A CCDC148 SNX5 PLBD2 NOL8 SPINK4 INTS11 P2RX7 DMBX1 SORBS3 KIF20A ATL2 CABP1 PA2G4 DND1 PDCD2L SNX11 SULT1A1 PLCL1 UBE2G1 RPL21 QPRT CNNM2 DNAAF2 DPH5 ZNF140 TRIM23 PRADC1 VCPIP1 ZAR1L OR2W3 GPR176 NLRP13 DNMT3L DMXL1 FAM161B DNAH14 WDR55 AGO2 ANP32E FYB1 HCN4 TMEM44 ATP1B3 NOSTRIN CYB5D2 FCHSD1 GLYCTK ASB8 RUFY3 FGF22 SLC30A6 SLCO2B1
Column: DataSheet4.xlsx-Table_S9-Unnamed_4
Caption: Click here for additional data file

Genes (613): TCERG1 POGLUT2 DTL FGL2 RYR2 KRT15 MRPL53 ITGA8 LEF1 SPAG6 CBY1 MTMR6 ENDOU CYLC2 PPM1H KDSR SMARCE1 RASSF8 AARS1 NPB PYCR1 SLC5A1 TXN2 GPR132 SLC39A13 ARL6IP5 STPG4 AACS UBE2J2 GALNT13 GRIK1 UGT3A2 CCR7 PCGF1 PLOD2 TGM7 HOXD9 PITPNM3 SSH2 COL27A1 UTP23 TMEM132B TMEM9B LCLAT1 CLTA SLC7A9 TTC31 WDCP NUP58 GNE SLC24A2 PIP4K2A GSAP NENF IGFBP6 CFAP77 CCAR1 FKBP1B SUGCT TGM5 HOXD8 RAB7B PCSK5 PAFAH1B1 PUS7 TFCP2L1 CRH CWF19L2 TAF1B SASS6 CMC1 CEP89 HAUS8 FOXO3 ARHGAP44 KAZN FAT2 TNS2 ADGRL3 SLC38A3 PCNX2 MICU2 ECM1 ZFP3 TNS4 TSPAN10 FAM228B UGGT1 KCNMA1 FOXRED2 ATG10 ZCCHC9 CCR3 LPCAT1 DCPS RIN2 CEP135 LDB3 ABTB1 SYCP1 FOXD2 NAT9 SDF4 KDM1B SLC35F1 BEND7 FBP1 HTRA2 EXD2 RPRD2 KSR2 WDR25 ZNF232 YARS2 ZNF782 CNGA3 CPLX2 KRT19 POU2AF1 CSMD1 KATNIP GPR63 CFAP61 TRAPPC9 CNGB3 PDGFRA CAMK2B AUP1 SLC4A1 LRFN5 DDR2 RBFOX2 ANKRD16 SPATA18 NEGR1 NTPCR TNFAIP6 ROS1 SEMA6D UBA3 GPC5 DQX1 HSPH1 VAV3 PIGR SLC5A4 DARS1 PSMB4 NTMT2 COL11A2 MCU SLC8A1 MGME1 SLCO3A1 CCDC146 DDX19B SPI1 TGFBR3 RNF168 OXLD1 TRMT13 DCUN1D4 PODXL2 METAP2 CHRAC1 PHC3 NAA15 LRP4 POLK RESF1 SNX5 GLIS1 CCSER1 MSRA RBMS3 SOX5 KCNJ3 WDFY4 NVL MISP UBE2V1 SAXO1 CPT1C LTBP1 ZNF618 GALNT14 TOR3A CDH4 SV2B BMI1 MCM6 M1AP FANCD2 LRRFIP1 GPI LBX2 HACD2 BMPR1A TBCK CLASP1 ARL6IP6 SFI1 USP25 JAK1 BIVM BOLL B3GALT6 ARHGAP35 TMTC2 EP400 SMCO1 DKK2 GTF3C1 CDK19 GRHL1 CNDP2 VGLL2 F3 DDX56 PCLO HOXD10 ARHGAP42 DNM1L FMNL2 BSG ASAP2 LRRC8D CDC14A GLIPR2 PBX3 KLHL33 CHRM3 ANAPC11 MED6 MOGAT1 KLHL32 MAFG ADM5 YKT6 TMCC1 UNC13C RBM19 DEK SPRYD3 PRELID2 ADGB PREX2 DNAAF11 MSH2 OGDH BCL2 FAM228A MAF P2RY8 ZDHHC20 MCF2L2 PALM OR5K1 CCDC137 MAP3K19 GPR151 ASCL3 TUSC3 RECK TARS2 NIBAN2 GNAT1 LAMA4 BARHL1 AGBL4 CTNNA2 BPIFA3 DDX6 CTDSPL GPC6 TRIM55 MYO9B DTD1 SOX6 RTKN ZCCHC2 ACOT12 CHCHD4 SCNN1D AGPAT3 STK3 POGZ AFF1 MOGS ATXN1 MRAP2 OIT3 ATOX1 CLSTN2 SLC38A12 PKP2 SHC4 ASTN2 DNM3 TSPAN16 ITFG1 ZNF25 MYH9 KIZ RIMS1 TFDP2 PCYT2 RPL34 PPP2R5A DDX31 LMOD3 ATOSA INTS7 RPS6KA2 PUS1 NHERF1 HDAC2 GNAQ ALOX15B AMPH SENP6 CHD9 CFAP299 LYSMD2 FAM227A SPATA1 HPF1 ACMSD SCHIP1 ALYREF RAB11FIP2 LDLR TXNRD1 TEP1 ZNF594 OSR1 ALPK2 TMEM43 KRT222 APLF LCT PTCH1 BMPR1B KRT13 MAP2K5 BCAR3 TASOR2 DTNA SGTB TPPP INSM1 KYNU LONRF2 HSD17B3 POGLUT3 INPP4B RAB37 IKBKB STX7 NTN4 OSTC RAB3B ROBO1 KLF6 DISP3 PHYHIPL STOX1 LOXL3 GOLIM4 ANKDD1B RAB31 GDA NUS1 PLAC8 KCNK2 PLRG1 ZSWIM5 PARL WBP1 MYH15 HCN2 SLC24A3 DOK6 IREB2 FAM20B ADAM20 SIRT7 TACR3 LMBRD2 FGB FANCD2OS DLG2 DOCK9 TDRD9 MARS2 OVOL2 ZNF697 XRN2 SOAT2 GRP USP44 HS6ST3 LRRC18 SPC24 PEDS1 SLC39A11 C1QTNF12 SPARC FILIP1 CCDC142 CD300LF LARS2 TSPAN2 GNA14 SRD5A3 PFN4 ELAC2 CXXC4 PLEKHD1 CNDP1 INCENP PKIB LARGE1 MAPK6 CDS1 PDE11A MAP3K9 CLVS1 RCSD1 GRIP1 CDC42EP3 SLC4A7 GPA33 KNTC1 TNP1 HEMK2 PLCL1 FSIP1 FNBP1L CNRIP1 SCIMP DCBLD1 FARSB RELN ITGB3 ULK1 KANK4 LTN1 ITSN2 CCBE1 SPAG17 ECT2L CEP72 ULK4 GSG1L PROKR1 DCUN1D3 DOK1 TAFA1 NPHP4 PACC1 EXOSC6 TMPRSS12 ST3GAL4 SH3D19 B3GALT5 ITGA9 PDGFD INO80B SEMA3F SSBP2 EID3 TFAP2D PLEK EFCAB6 CATSPERB AGO2 RAB17 TSN TMED4 LRTM3 SLC33A1 RFTN2 ADIG TMOD2 ADAMTS19 HSD17B12 SCG3 PDCD2L TOP2A IL3RA SPINK6 TBL1XR1 BBX RALGAPA2 XPA CRPPA GLDN EPM2A PDLIM5 COL23A1 RPAP3 SMAD1 TMPRSS7 TRRAP FAM184B ABHD12 DMRT3 TXNDC2 NARS2 F2RL1 KIT ZNF831 MAFB PPP1R3C REV3L ENPP2 HECW1 HAS2 IGFBP4 JPH2 DNAH14 MDGA2 EIF3H NRIP3 CUX1 SHQ1 CNTNAP2 GALNT16 SF3B6 SCOC SLC25A21 CCIN TEC TRAPPC13 ZFC3H1 MYOM2 PRPF40A ADGRL2 SULT4A1 SNTG1 NDUFS4 GUCY2D PRAG1 TSKS SCP2D1 FBXO48 ERBB4 BSND DCN GAB2 USP24 BARX1 ADCY6 RAB3D SPMIP11 PHLDB1 CWH43 FRMD4B ARHGAP40 CACNA1A ADAMTSL1 SLCO1A2 TMEM71 NAV3 MYADML2 KCNK12 ST6GALNAC3 SF3B1 RGS6 THAP2 COMMD3 SLC35D2 BANF2 ATP8B4 ZMYND11 RALGAPB TEX30 ADAM21 ARSB TLX2 PRMT1 SFTPD POLRMT BRINP1 NRG2 PDE6G MTR RSRC2 NUDCD3 CLGN LRRC4C RHEB PSMC3 B3GNT5 ABL2 HS3ST4 CYP19A1 EID1 PLXND1 TNR TREH SCPEP1 CLEC16A ARID5B TP53I3 FOXE3 CST3 EXOC6 HOXD4 FCAMR RNF38 MEGF10
Column: DataSheet4.xlsx-Table_S10-Unnamed_4
Caption: Click here for additional data file

Genes (258): YIPF1 DNAJC5B SLC8A3 DTNB HOXD4 OSBP SPAG6 IPO8 AEBP1 SHISA7 CAMK2B GMPS HOXD8 DIP2B MBP NOP58 PINX1 FNBP1L CPLX1 MAU2 EIF2AK4 GSG1L FGL2 IGFBP6 GPR176 WFDC11 VEPH1 SMYD5 WFDC9 TTC9 CALML5 EVX2 GAREM2 ASTN2 LRFN2 SUMO1 PHLPP1 ERC2 IMPG1 HTD2 TMEM200C ELOF1 HOXD12 MZT1 HOXD10 CRACR2A PCYT2 MDGA1 SLC61A1 KRTAP1-1 HIPK3 CAPN10 ATP6V0E1 SNTG1 NTPCR TRAPPC10 CSF2RB HTRA3 CRADD NUDCD3 MARCKS ZNF532 RRP1B FAM227B POGZ ID1 AGO2 DGUOK HTR2A ATF1 CREBRF FAM161B UBE2V1 CCIN ATOX1 RARG SLC45A4 RSL1D1 VAPB KCNA2 KRT20 ALDH3A1 RGS6 PPP2R5A UBXN4 SERPINA1 B4GALT1 SPATA18 TEF TRIM64 ZNF232 CCR9 TNS2 SFTPD RAB3GAP1 DRC1 AGPAT3 TXN2 MYBL1 POLM ZNF594 HABP2 ACTG2 WDCP WFDC8 HOXD13 GNE PDRG1 IRS1 PRLH RIN2 ARL6IP6 UBE2S TMTC1 FBXL4 LRRCC1 KRTAP3-1 ZRANB3 FAM228B HOXD9 SDK2 GPR35 SLC71A1 POU3F2 CCNT2 WFDC10A ESPL1 TAL1 ROR2 MAP3K9 CCDC177 GPD2 SGK3 RAB17 NENF LCE1B SLC8B1 PCNX2 SAA2 DTWD1 PRADC1 SF3B6 GNAT1 HOXD11 CCR3 SNCB YKT6 SLC47A1 KCTD12 PLAC9 LRRC17 PROM1 TRPM2 CHRAC1 NUS1 EIF4E1B FAAP100 RNPEPL1 PFN4 PFDN5 TP53I3 RECK ALDH3A2 ITGB7 ULK2 CCR1 FOXRED2 PARP10 NET1 TFCP2 NDUFS4 PEDS1 SPRYD3 ACP5 RAVER2 KRT40 SEMA3F KRT23 INTS7 NAT1 STIL CSAD FAM228A GCK POLDIP3 DUSP7 ADAM20 MAP3K4 MAP3K19 DUSP28 SCIMP LIPF OTOF ZFP3 RRP7A GLIPR2 CLTA COQ6 HAS2 MYL7 PITPNB BCL2 CTNND2 ISOC2 TAB1 ACMSD RARS2 DGKH RALGAPA2 FKBP1B NOTO PDE5A POLD2 SASS6 SLC35F3 PRLHR VCPIP1 FAM185A TMEM158 HMGB1 PRPF40A PPP4R1 CNN1 ZNF740 SIRT7 NR1D2 ENTPD5 CMPK1 KRT12 PSMB4 VGLL2 OR7E24 WFDC13 PACC1 NFXL1 TMEM163 TSPAN17 AMBP GNB5 LDLR SOAT2 MLPH TMEM254 PARP11 GRINA KRTAP3-3 SLC38A3 TTLL9 SLC33A1 RAB10 HEMK2 MDH1B FBXL13 PIP4K2A LRRFIP1 KRT39 B3GNT5 CCT7
Column: DataSheet4.xlsx-Table_S11-Unnamed_4
Caption: Click here for additional data file

Genes (1174): TNP2 PFN1 LPO PABPC1 LEP DDX54 PNPLA3 BTBD8 DUS1L POLR2L ELP5 DNMT3A DLG4 MCM4 SFTPD OR11G2 TMEM182 IFITM2 AP2S1 CHRM5 GNAO1 NCKAP1L MUC21 TRA SLC25A47 BTNL9 UBE2Q1 LRRC4B PIK3IP1 SAMD13 H3-5 FBLN7 CCDC169 KRT39 SNW1 NRDE2 FAAP100 INSL6 NUP88 TRPV2 PTPRD ZSCAN26 TMEM41A SMCHD1 ATP1B3 AVEN CHORDC1 PLAAT5 GIMAP6 DEPDC7 CNP IL36B ACAD11 REV3L CWH43 SEC31B PRRT4 KRT71 NUMA1 FAIM2 FCAR AACS MAPKAPK5 OR8S1 CYP11A1 ABCA3 FABP9 UBD OR2W1 TUBG1 SLC38A9 COX5B STAC TMED1 FUT8 PIH1D2 LIMA1 LRRC2 DHX33 ANKUB1 IGF2BP1 SCCPDH IFT80 RPLP1 RNF39 KRT13 KIR3DL2 TIMP3 PI3 IDI1 SLAMF6 ARL6IP6 ATP5F1A ADCY2 TCP11L2 ALOX5 CHRNA10 DOP1B OR4K17 PLEKHA1 CCIN PRSS57 RNASE10 APEX1 GLIPR2 GSTA5 ZNF266 ODF4 FASTKD3 NKX2-4 KLHL7 SERPINB10 ENTREP3 H2BC11 AMFR VCAN FBLN1 IL6ST NOX3 COMMD1 DNM2 PYCR1 NDC80 JOSD2 GTF2H4 SMCO4 HCRT ZNF488 RPS9 SEPTIN7 ATP5MF ECE1 OCIAD2 H2AC11 GHDC SLCO6A1 ARHGEF40 OR2L13 APOBEC3H HAP1 IL10RB EZR EID1 OR51E2 MALSU1 SCG3 BRI3BP MAN2C1 KRTAP4-7 ART1 EIF3M CRACR2B PON2 CHD9 BET1L IDO1 FDX1 MCM6 FOXRED2 SLC6A2 EFCAB7 ACSS1 DNAJC18 UBQLN1 KIDINS220 RPL37 AKR1C3 OR4D9 EIF3D SPTA1 NEU3 NR4A2 TMEM253 ORC5 GNPTAB LY96 IMMT TRIT1 RANBP3L DMRTA2 CXCL2 ANKRD63 SLN PRKDC ZNF883 PRR29 ITFG1 TTLL1 SERPINB5 GRWD1 CDHR5 PARP2 VPS26C RFNG TMEM121 FLOT1 HCN2 ZNF317 KRT27 MTRR TMEM170A KLRC1 EPHA6 LIG3 GIMAP4 TPP1 STON1 PRTN3 ZNF219 VARS2 OR9Q2 KRTAP9-1 WTAP PIP4K2A PRSS16 PYY PLRG1 NCBP1 GNA13 KALRN ASB5 LIN28A ZKSCAN4 GPCPD1 RNF126 KRT25 MAP7D1 LRRTM2 SHF IL36G GCSAM HPCAL1 RPP21 RNF2 AKIRIN2 TCP11L1 FAM107B IER3 LRRC18 TEDC1 OSGEP METTL4 KCNJ3 FFAR4 SCARA5 MANEA ZFP30 SLC39A9 LLPH PIP4K2B DNAJB5 RPL24 ACADVL WDR11 RASA3 KIF16B FBF1 SELENOI SNX2 PRRG4 SMARCE1 CTSD MYL1 UBE2D2 DSEL SLC16A10 SMKR1 KLHL29 FABP4 NET1 SOCS1 GABARAP SLC36A2 TXNDC2 ZFP3 AZU1 MAML2 SPCS2 NLRP2 EXOSC8 PTCH2 C1QBP SORBS1 ABCF1 STK32A LTB GEMIN7 IVL LOXL2 TSTD2 GRM1 TMPRSS7 DEFB1 ZNF382 ANGPTL1 CD177 OTOP2 KRT12 RASSF6 KCNT2 EFCAB13 CRIPTO DARS1 DCXR MAT1A ACSS3 AJAP1 OR6T1 WNT8B GPNMB SLC9B1 CLDN7 PDE5A FGF22 EXOC6 RNF38 B3GNT6 LONRF2 HSD17B1 A1CF CXCR6 CCDC73 RBMXL2 USP46 KRT16 CNGB3 IGF2BP3 SMIM8 DSC2 ASPA ZNF699 DUSP22 CSTB MRPL57 AEBP1 CIMAP3 RELL2 C1QTNF3 EOGT HDAC3 ZFP37 NAALAD2 TPM2 RSPO4 CST7 QPRT CPAMD8 WDR25 KRT20 POP4 DNAJC5B KRT19 HAUS1 INSM1 SLC23A1 SCN4A OR2J2 MEIKIN QTRT1 OR7C2 CSGALNACT2 GBP6 NMB COASY KRT5 OR6K2 EPHX4 IGSF3 ZBTB20 CLTA SCD5 IRAK3 TEKTL1 CEP152 GIMAP5 ODAD4 HAS1 HM13 USP8 OR2T33 KCNH2 CCNA1 ATOX1 GALNT14 OR10Z1 AKR1C4 INMT SLC15A3 RAB36 MCOLN2 NEIL1 CXCL9 ZNF594 SMNDC1 PSMD13 RNF167 PPCDC KRABD2 IMPG1 MX1 TMEM231 OR2AG1 VAPA CHST8 FCAMR KAT7 ECI1 MX2 IMPDH1 PPP2R1A CDC50A LINS1 SCAMP3 ADAR GDF2 GNL1 DDX27 RBL2 DMRTB1 PDE6G SPN OR2B6 OR6C76 RUBCN ADH4 GIMAP7 PDCD11 WDR83OS KRT222 SCGB1C1 RAB1A HSPE1 KIR2DS1 EIF5A2 SLC43A3 PLPPR3 SH3TC2 CAMTA2 LGALS12 VAV1 ANKRD42 FAT3 ALG14 CAVIN1 CYP21A2 TRIO TM4SF20 KLHL33 FABP2 TRIM10 KLHL11 PPP1R36 ABHD12 OR52B4 ZIC5 ZEB2 BTNL2 ARFGEF1 EID3 TASOR2 SLC67A2 ZNF793 ST3GAL3 RPA1 OR8D2 DDX52 ASB3 MPC1 NDNF NKAPL DNASE1L2 MOK KRT40 COMMD4 AOX1 MCF2L2 KCNA5 RBX1 SFI1 DCN LIPN SIRT3 TMEM132A DRD4 OR8J1 OR12D3 PLGRKT PHRF1 OR52K2 ELF1 PLA2G2A DLAT CCL4 DEFB124 ZNF804B PHF24 ZNF512 SIGLEC5 COX7A2 OR4K13 PCDHB11 SNUPN ATG5 NTN4 SLC30A7 USP33 STK3 JUP ERCC3 FAM174B C2CD4C LYSMD2 ZRANB3 SRSF1 UBA5 ZNF775 TMEM126B PODXL DDX4 MYO5C G3BP1 CCL20 MAX GCM1 BTBD2 PCGF6 PAIP2 TMEM109 TUBAL3 ADAM32 RAB30 ZCCHC10 NDUFB8 POLQ SERPINB6 RGS13 PATZ1 TRNT1 EMC7 DNAJC13 OR52N2 DCPS CCR5 PDXK ZBTB35 CNTLN OR7A5 KCNK3 PNPLA2 SENP8 F3 CCR9 CD1A ASGR2 RARRES2 ZFP57 PPP1R37 GSTA1 ASB4 MYCBP2 ACKR4 MT1A CASP14 KIRREL3 PRMT6 ZC3H7A LRRCC1 PRDM9 MIPOL1 PPY VPS13C POLRMT H2BC15 RNASE13 BPIFA1 NDUFA10 PPARGC1A ZSCAN12 OR7A17 PCDHGA2 MRAP2 EEF1AKMT2 CHST6 DIPK1A KCNK5 GIMAP8 KLRK1 IYD PSMC2 ATP6V0E2 WDR83 ZBED5 TMEM70 GTPBP4 TOMT MS4A18 BRI3 ADH6 CHRNA2 BSG FTO ZNF831 CD8A GNG4 ZSCAN31 SULT1C4 CAV2 PCDHB14 BPIFA3 ILF3 ECSCR KIZ PSMB3 SPAG7 MCU PMP2 BEND3 TRPC6 HIF1AN SERPINE1 SLA TNF KLHL38 CD151 ABCB4 ERH RPF2 NKAPD1 TEP1 GUCA2A DNASE2B LRRN1 ADGB DHX35 DELE1 IFITM5 OR2T12 RUBCNL GPR158 ZDHHC20 REEP1 FAAH BTAF1 FAM114A1 KLRC2 OVCH2 NID1 XKR5 ITGAL ANP32A MUC16 KCNK17 ZSCAN5B GP6 KCNH5 ATAD2B PDCL3 DOCK10 FSTL3 BAG3 RSBN1L LUM SMC1B HSPD1 GNAQ WEE1 TNFAIP2 GUCA2B POU2F2 MINDY4 SMAD9 PIK3R3 PLCL1 ZNF529 SPAG16 OR6F1 JAK2 EPS8L2 STOX1 CSF2RB SNTA1 TRAF3IP2 GBP5 CCDC86 ARHGEF15 TMF1 SERPINB2 NCMAP ARSB PTRH2 RPA2 TDRD10 CHRNB2 OR14J1 USP53 FAM91A1 KLRF2 CES5A SIGLECL1 TSEN34 METTL23 PTGDR2 MUCL3 TRRAP HSPA2 RORB FEM1B CPLX1 LAMTOR1 CYB561 DRAXIN MUC2 TPD52 BOK SPATA24 SLC7A14 KIR3DS1 TPR DEFB108B WARS1 BARD1 AMZ2 PRTFDC1 DHPS FAM184B AP3B2 REM1 MED7 KIR3DL1 CDSN FN1 NLRP6 EIF1 LCORL SCN9A MYL7 RPL38 GABRA4 ZNF655 SLMAP DVL2 MAP3K21 PRLR PRPF40A FOLR1 SMURF1 KRT17 DHX37 DYRK2 CDH1 ZSCAN16 LAIR1 MAFG HIPK3 RASAL1 PPP1R11 SCIMP ACAP2 FAM185A SULT1C2 IL9 NR5A1 SLC9A2 APMAP DLG2 PRKAA1 RAMP1 RFXAP SPATS2 CEP97 ABLIM3 SLC4A8 SDSL IAH1 TMEM176A IRF7 H2AC12 IL18BP MCOLN3 ENTPD4 SIRT1 DDR1 OR7E24 LRRN2 MYADML2 NSUN4 TTBK2 NPTX2 LIPK RPH3A DNAJC21 KIF1C ARAP3 OR6A2 PGBD1 BOLL PNPLA8 TECRL POLR1H ACLY SHANK1 ZNF232 MEF2A ADAM17 GPS1 SOAT1 ABAT BACE1 PLPPR5 TPPP2 CHCHD5 KIR2DL5A SERPINA10 HELB GRAMD2A CHIA DCUN1D4 E4F1 LRRC61 RMND5A DDIT4 LCT ADARB1 IDO2 PAPOLG CPA6 DNAJC2 OR4L1 SCT RNPS1 IL17F FZR1 KCNS1 TAFA4 SGO1 SRSF2 RNF5 TRIM15 ASTN2 ENTPD6 OR8K1 ASPDH TMC4 RIN2 PRG4 PLAAT3 DSC3 KRTAP24-1 PCDHGA8 MLLT6 CDAN1 USH1G QSER1 PCDHB8 CSPP1 ATP6V0A1 FSTL5 OR52E8 KRT33A NAGLU LRRC17 OR10C1 RFTN2 LRRC1 OR2H1 CHD7 SERINC5 SELP PCGF2 PIP CXCL17 SCAND3 ANAPC15 LTA OR5K4 MT1E AMACR OR5V1 DEFB123 TEX9 NFU1 RPAIN DIRAS2 MYLK2 NDRG2 CHPT1 CCER1 ANAPC16 SKA3 CCR3 EPYC NCK1 DTX4 PTGER4 ARTN ADGRG3 NXPH1 IVNS1ABP KCNH7 ZSWIM5 FAM149B1 MROH9 OXLD1 SLC1A6 SLC26A5 DNAJC7 LRRC66 HKDC1 SFTA2 TRIM31 KLHL32 LACTB INSL5 ERAP1 SELL ESCO1 ASB16 CCDC197 CHRNE CRIP1 CD1E INCA1 OR4D11 CACHD1 FOLR2 ZFAND4 PRM1 LRRC8C PBX2 NIPA2 SNRPA1 CSN3 RAB2A ARHGAP35 TACR1 LRRC51 MLX HNRNPC CRHR2 OR51I2 TAF5 GBP4 FGL2 CFAP126 OR5AU1 ATF1 EPCAM CCRL2 DSE ASGR1 CTDNEP1 SERPINB11 TMEM41B OR4N5 FAM117A ZNFX1 SYCP3 ZNF385D CD6 MBOAT7 CPSF4 PISD PLBD2 ZNF644 PGGHG TSPAN1 FSTL4 MLPH ENO3 SPATA4 FANCL OR2AG2 CCDC33 CD2 IFT57 ADGRD2 PCDHGB4 KRT36 SUCLG1 IFITM10 UNC13C NEUROD6 SMAGP RBP3 TRIM40 PRDM2 MT2A SLC9C1 HAVCR2 CIMAP1A TMEM60 ZDHHC23 DAP SUPT20H RIC8A NUP50 RAET1G TLN1 IVD GP1BA SHC2 KRT26 PRM2 LIPM KCNIP2 GLIS1 SLC5A4 TLE4 MTHFD1 LURAP1 ZCRB1 ADAM21 AGER E2F8 SLC35B3 FUT4 SIL1 ZNF536 JAM3 PHF23 PRODH2 ALKBH1 OIT3 CD79B LYZL1 CLDN10 IMP3 VEZF1 NIPBL NRF1 BDH2 OR13J1 HEMK2 PTBP1 CFAP91 TSPAN10 MINK1 ATP5MK SLC25A2 FCHSD1 CACNA2D3 TMEM176B TEX101 FOLR3 RALA SEC11A OR52E6 ADRB2 STIMATE GRM6 WFDC5 MBNL1 RNF44 HEXA PLCE1 KRT23 NUDT21 SGPP1 ART3 ARL4D NOTCH4 RPS27L PDE7A TMBIM4 GDI2 SNRPB2 COL27A1 MGAT3 RIOK1 GNE OGFOD1 SFTPB NKX2-2 MATR3 CLCA1 NCF4 KRT15 EXTL2 BICC1 UCN3 ABT1 DEAF1 ANKRD22 PRR3 GSTO2 PRM3 EIF4E SP110 MAP3K13 DBT CSTF3 NCR1 KRT34 CLCA2 FAM161A OTOP3 PAX8 HPSE AOC1 FGD4 TSLIG3B OVOL2 CCDC126 TALDO1 CCR7 STK25 H2AC14 RRM1 HHEX AGTRAP PLCB2 MGAT5B ZNF184 OR52N5 GABBR1 FA2H TTC33 CDT1 COPS5 TAF7 TMEM80 NAALADL2 HSPA4 KRT14 FAM20C POLD2 LPAR1 KLRD1 AMZ1 MOB4 DIPK1C GAST GPR155 B3GALT5 SDS STIM1 MOG MARS2 KERA SPATA22 B3GNT5 TTC7A LRRFIP1 CISD3 SYNE3 IL36A ATG4C CDHR2 THEMIS2 KAT6B HMGCR ERICH2 CCT4 IZUMO2 TRAM1 SLC25A11 PIP4P1 INCENP MAGOHB LIPF DDX10 STAT5B AMTN LPXN INPPL1 SYT3 NLRP14 PLA2G12B TECPR1 LARP4B PDC ATP2B1 POMGNT1 CRIP2
Column: DataSheet4.xlsx-Table_S13-Unnamed_4
Caption: Click here for additional data file

Genes (1088): CREBRF MYBL1 MAX ADGRD1 PARVB APOE GMEB2 TLN2 SH3D19 MYL1 SFT2D1 HCN2 GPN2 RCOR1 DNAJC2 RNASEH2A UBQLN1 CDC34 NEIL1 PLEKHJ1 COMMD1 SEPTIN7 NPB BBX PCSK4 PTPN12 NUDC LTF NEK4 TPGS1 RAD51B UBA52 YTHDF2 ANGPT1 STARD3NL GJA1 GARIN6 SKIC3 FNBP1L GATD3 UQCR10 ATP11A SYNDIG1 TRIM32 CAMLG PANK4 CCNT2 TDP1 EIF3I COX7A2 NLRC5 MED30 PSMC2 MAFG ADAMTSL5 ARSB PSIP1 NR0B2 ZNF346 PTP4A2 RRAGD CABP7 CAMTA2 PXMP2 UIMC1 FGF18 ZCCHC10 COMMD4 NDUFAF3 STMN3 ESF1 TOMM40 SMAD3 MRC2 TSSK3 FAM53B ASCC2 SHOC2 STOX1 FOXB2 MYH9 LOXL2 SF3A2 DARS1 JAK2 NCEH1 CACNA1G TCFL5 RPS6KA2 PPARGC1B RPS24 JRKL AZIN1 PTBP2 ZFAND4 PHGR1 MACROD2 CSF1R CASKIN2 ANKRD63 BOK WDR91 KLHL18 GBA2 ARHGEF3 FASN GPS1 MRPL54 SHLD1 MCL1 PBRM1 UBE2Q1 RBFOX3 TMF1 LONP2 OCA2 LMO3 RASGEF1B SCAMP4 CLCN1 ZNF787 LHFPL3 CNTNAP4 BCAR3 REEP6 MCM3AP MINK1 ANP32B WDR25 FAM89A FUT8 GOLM2 RESF1 NUDCD3 HDAC9 PCNT PRUNE1 FURIN CIMAP1D PIGK CSNK1G2 PCYT2 XYLT1 TMEM94 FRY TBC1D2 MIPEP GID8 ABI1 GXYLT2 MRPL58 IFT25 CEP43 NPM1 SESN2 FAF2 MUSK NMI FOXP1 LARGE1 SBNO2 MINDY1 STX18 CYTIP SUMO3 COL23A1 SLCO2B1 MTERF4 CLIC5 ARID4A RBM22 WDR27 TET1 ABHD16B HSF2BP NFIA CYLD BRWD1 TCF3 ZAR1L TTC7B MRPS21 TCF20 MYOZ3 SPC25 PFN1 RRP36 HMGXB3 ETV2 MICU2 PRKCA PLCH2 NPFF PITX1 IL6 ESPL1 ECM1 NARF SSBP3 CIART GNAI1 CCDC88A TIMM29 DNMT3A CAB39L CAMK2G MSMB ZNF653 NCDN NDUFS7 MEIS1 SDSL PSMB4 PFDN5 RNF167 ITGB3 CCT4 RPRD2 STRA8 VIPR2 SAMD4A IMPDH2 FBXL13 RNASEK LMO1 USP25 PMPCB CCDC71 RSBN1L WDPCP METTL16 FSCN2 SYNPR EPB41L2 ASB16 MCF2L2 MYO16 CFAP251 PLAC9 SLX4IP CUL7 DCXR SIN3A ZGPAT DHX37 PDE1C GADD45A VPS26C EIF4E1B SCAP FSTL4 CCIN AGPAT3 LRRTM4 TLN1 UNC5A TSEN54 B3GNT2 CA14 CNTN1 ATP11B ST13 TNS3 ATP8B3 B3GALT5 ODAD3 LDLR ARMC10 KIDINS220 AFAP1L1 THRB LEPR XPO1 SMARCA2 ANKRD6 RPS15 ARL6IP5 UCKL1 MCF2L NRG3 FGF22 FABP12 HEMK2 SLC17A9 PRSS57 DTNB CERS2 ARMC8 RAB37 ADGRG3 EPOP BMP2 ASTN2 TTC3 LRRC10B SLC71A1 PPP1R7 NACC1 SASS6 PRTN3 CCNE2 PFN4 TNRC6B CALM1 HIPK3 CENPX CORO1C SGIP1 NANS ZDHHC20 KIAA0319L TSPAN15 MYOM1 POGZ TRERF1 ANKS1B LGALSL TMEM252 CEP170 RFTN2 DNAJC5 SYT7 NFIX DYNLT2 PPP2R5D NIPSNAP1 DOHH WDTC1 AADACL3 HSD17B11 CCR6 RBM45 GNG12 ADCY7 PRDM16 PGAM5 FBLN7 SEC24A CCR3 KDELR3 MRPL57 CELF4 MAGI2 PIGV ECSIT SNX13 AZU1 PACC1 NKAIN3 FCHO2 NCOA4 GAS6 IDNK NDC1 PTK6 SRP14 ITPR2 ZNF483 NCALD NHSL3 ZDHHC14 SDCCAG8 CROCC2 ZDHHC21 MXI1 AP1B1 TFCP2 MTHFD1 RAMP3 DLGAP1 SCD TRABD2B TMEM171 DIDO1 MPC1 PCID2 PTGER3 TMIE CCDC82 GRP ILKAP BUB1B COL9A3 ACO2 ABCB1 ZNF143 FGFR4 GM2A SAMTOR GSAP MATK SLC25A11 ZMAT5 PSMA3 HEXD EIF3E RIMBP2 DTYMK PLPPR3 DIP2B ZFAND3 IHO1 IRAK1BP1 SHC2 SLC16A3 EXOC6 SLC2A12 UBE2N PARP4 CHADL MAN2C1 DPY19L4 WDR88 ZNF446 LUC7L3 ACVR1B PCDH9 SLC25A16 NAT9 GNAQ PRPF3 CEBPA COX6B1 FKBP1B MATCAP2 PWP2 RTBDN ZNF444 PYCR1 GNA14 RALGAPB TRIP13 CUL4A RFNG SENP6 JUNB POLRMT POLR2E STK3 MCRIP1 KPNA6 GRM4 ELMO1 CA9 KDF1 SLC1A7 PTBP1 ADRB2 CTNNA3 CCDC196 OXR1 UBC RBM42 SCD5 ALS2CL SAMD4B LTN1 FZD2 TPM2 NF2 ADH6 CCAR1 RBBP4 ESYT2 GLIS1 POLR3A PDE8A IMPG1 KLHDC8B RB1CC1 SKA3 ENTPD4 CLN5 HOOK2 PLK5 FAR2 TPD52L2 ACVR1C PHIP CDCP2 FAM167B AXL HSPA4 ALYREF PRKCQ PHYKPL ANKRD40 CCDC57 MAP3K12 CTXND1 FAAP100 OVOL2 LRRC40 MPP3 HINT2 ABCC3 FBXW7 FMNL2 UNC13B PCBP2 PALM OGFOD3 KIAA0753 SHQ1 XPNPEP3 CLYBL CLUH TIMM23 SETDB2 ONECUT3 SPATA31F3 MARS2 KIF1C MBD3 ARHGDIA DCAF5 USP34 BMF PPWD1 EIF2AK4 RELN SAXO4 TARS2 TOB2 ESR2 JSRP1 CCDC146 CHRNE IRX1 APOC2 CNOT4 PCBP3 MAP3K19 ZNF132 STARD9 INCA1 PPP1R27 FANCC CLEC10A KCNIP1 TSPAN17 ZNF584 SIRT7 NXPH1 NXPH4 SLC4A1 MCM6 ANAPC11 PDCD1 ALPI TRMT1 DMRT3 COL12A1 NENF DIO1 CAMK2B LSS AMPH DAZAP1 ENPP7 PIP5K1B SLC16A11 KLHL30 SAMD10 GCH1 BRCA2 SRI R3HCC1 ZNF512B CENPK EPG5 SHMT2 PAFAH1B1 TEKT2 MAP3K14 MYO5A NSD1 CTSB CHERP FGL2 APOL3 STEAP4 ATG4B NEUROG3 ABHD12 SFMBT1 ARHGEF7 PIK3C2B GPATCH1 L3MBTL2 CDHR2 AACS TLK1 PRPF40A UBA3 IRAK3 PTPN23 MDM4 ATP5IF1 ANXA9 DIRAS3 PODN ATRN FHIP1A ECPAS BTBD2 TRIO ARHGAP45 FOXJ3 CPNE2 UQCR11 BRD1 OXLD1 HDAC1 EFCAB13 RCBTB1 CREB3 ADGRG1 BCL6 SF3B6 CCR5 COXFA4L2 CYBC1 LRFN1 RANGAP1 CD300LG GPATCH2L ASPSCR1 ZBTB46 NOTUM THBS2 MISP TM9SF2 REX1BD DNA2 GJA3 KLF16 HMGB1 PHF5A KLHDC4 SLC26A5 HABP4 ETS1 EEPD1 ARL11 HES5 CRYL1 ARID1A LIME1 GMFG DUSP16 DBR1 PLEKHD1 JAK1 CTNND2 EOGT PSTPIP2 MAST4 ATF1 TLE4 WDCP SYNPO FASTKD4 B3GNT5 SH2D4B SETD2 GPX4 RANBP17 MEA1 ZNF277 MYL12B NME9 LSAMP CDR2L MPDZ SYN3 MSMP BATF CCDC137 PPDPF APH1A EIF4E3 UBN2 MIB1 CARM1 ITFG1 TTBK2 PASK ADAMTS16 MLLT11 STK35 ANKRD60 MAST2 SWAP70 RAB12 RUFY2 FAM131B ZMYM4 TENT5C PHTF2 FAM193A LRRC8B APBB1IP TMEM163 CCDC15 MAP3K7CL POFUT2 PDLIM5 ZBTB32 TEF AIRE CDH4 LCK TF PAK6 HDLBP CBX2 CCDC126 ABHD17A SNCB PRR23A RNLS ERMARD ITGB2 RYBP LMOD3 UBE2G1 FAM221B EFCAB11 TMEM254 DOT1L NTNG1 ZYX BTAF1 BSG FBXL3 FAM184B NFIC PFKL GRIN3A TSPAN10 ASXL3 KLHL6 CIRBP PRPF6 GJB2 PTPRG ANO7 OR13J1 ITIH1 PRKCSH HNRNPH3 EEF1A2 WLS PDE11A SLC9A3 SNAPC3 WDR6 CDC42BPB RRP1 PEPD CCKAR RUFY1 PLEKHM1 ONECUT1 ARL6IP6 TIMP3 NAALADL2 SLX9 OTOF FGF9 TRAPPC10 UPK1A VCPIP1 GABBR2 RUSC2 DGKI TECPR2 TRMT13 ITGA7 PPP1R3C PIP4K2A NAPEPLD CATSPERB TFAP2A ARV1 NOXRED1 CCDC9B ENTHD1 MMP16 GLT8D1 DUS1L KCNJ4 CACNA2D1 ERFE AHR ITIH3 AMH ATP5PD SPPL3 SFN CD300LF INTS8 IPO7 SMARCAD1 SPRED2 DEUP1 RREB1 ACOD1 SLC4A10 PTTG1IP FOXK2 CBLB GALNT16 YWHAZ G6PC1 SNED1 ZNF839 DNAJB7 DPP8 GPRIN1 GNAS NFIB PPP4R3A PDE6G AAAS VIPAS39 CSTF3 QRICH1 CRLF1 B4GALNT3 TSLIG1 TGFB2 RECK RNF44 SIAH1 VPS54 TARBP2 ANKLE2 RAX2 TNFRSF6B ARIH2 KXD1 APC2 PIBF1 KIF11 SDS RPH3A NCOR2 SPATC1L PYGB ANLN YIPF2 TTC13 MTF2 GDF11 TRIP11 PGM5 FSTL3 CSGALNACT1 LRRC39 P4HB CCRL2 RAD21 XPA TXNRD1 COMMD10 S100B TLK2 MTMR9 AK5 SLCO2A1 GNL3 MAP2K5 PBLD IMMP2L YIPF1 INSL6 YBEY CYP2S1 SEMA3C ATF7 SLC39A9 GPHN CTDSPL2 CACNA1A INSR CLPTM1 METTL8 ARID5B GP1BA PRDX2 CCDC91 SNAP25 RTP5 TFAP2E WEE1 RGP1 TRAPPC13 HAUS5 MYL12A LCORL NHERF1 CTH ERG MAP4 LMO7 UBL3 PLBD2 SMARCA4 TSC22D1 PPP2R5C ZBTB10 TENT4B SLC35A3 LRRC45 ARHGEF37 BACH1 FAM229A ZNF697 NLN GJB6 CDC50A PGM1 GLCCI1 CYP2B6 ARFRP1 NRXN1 RAC3 CPEB3 MYADML2 CABCOCO1 PKD2L1 CSNK1D KIAA1549L UBE3A ELP6 GPATCH3 ZDHHC18 ACVRL1 SMNDC1 FNDC11 MADCAM1 MGME1 FBXL17 SGTB YKT6 LRP1 TMEM87B MAF BMP4 EFNA2 ABCB11 OR2S2 EHBP1 VPS13A MAN2A2 KCNQ2 FDFT1 ACACB RPS6KA5 LLGL2 DTL HSPH1 JMJD1C SFI1 SUSD6 IQGAP1 SETDB1 FES RAPGEF4 APOC4 WNK1 SPRY2 NLRP5 CLTA NLGN1 CDC42SE1 RAVER2 ADAMTSL4 TSPAN14 MEX3D DISP2 MT1A SYNC THAP4 TXLNA SIAH2 KCTD12 POLE SLC16A13 NRIP3 LYL1 TMEM60 FOXA2 SLC43A3 CALCOCO1 KIF1A TOMM7 PRR18 ELAVL3 SRMS AAGAB RNF126 KIF9 DALRD3 KLHDC3 SLC2A4RG GAMT SLC35E1 LRRC7 G6PC2 TMEM63C ENO3 NPR2 CD63 MARCKSL1 PIGP LAMB2 GZMM TMEM59L CINP CFAP57 CCDC18 CCDC69 SLC9A1 PPP4R1 ADAR MPHOSPH8 EP300 ZNF154 CACNG5 EPDR1 SPAG8 TDRD7 NTN4 DBT HDDC3 MACROH2A1 CHRNB2 ZFR2 TRAF3 NSG1 RBMS1 EIF3J KCNJ6 RTEL1 ABCA7 SPAG7 ZNF782 RCL1 TCF4 PDSS1 SPG11 KRTAP27-1 PDE6A SMIM24 TP53I3 GALNT13 SLC2A13 GNE HPGDS GLIPR2 UBE2G2 EXOC3 REXO1 KLRG2 BCL6B PPP1R3A NIBAN1 LYZL1 CSNK1E NUDT4 SPTB MEIS2 P4HTM MYL3 RDH5 EID3 PCSK5 FAM185A SCUBE2 HECW1 PLXNC1 BNIPL HACD3 SPCS1 HIVEP3
Column: DataSheet4.xlsx-Table_S14-Unnamed_4
Caption: Click here for additional data file

Paper: PMC8523829 (part 2 of 3)
